Paper: PMC10788268
Source: Rummagene, which extracts columns of genes from supplementary tables. Genes are given as human symbols even where the study used another organism, and not in the table's order.

Column: main.nxml-Table_1-Targets
Genes (5): TSG101, CHEK2, CHI3L1, CRABP2, SOX4

Column: mmc1.docx-1-Gene_Symbol
Genes (473): DLG1, ITGB1, EPHA2, HSP90B1, TRAF2, CCN1, FASN, CCAR2, CLIC4, SERPINA1, CRYBA1, ROR1, CAV1, ANXA5, RHOG, LAMB3, SNAI1, SPHK1, PPP2R5A, CASP8, MDM2, NOS2, SH3GLB1, BNIP3, BRMS1, CEMIP, HSPB1, FOXO3, TFDP1, LAMA3, IRF6, PRKACA, EHMT2, SFRP1, STAT3, CDC42, USP9X, SETD2, BDNF, SERPINB5, CDC25C, CASP2, GDF2, PPP2R2D, SESN3, TSC2, SKI, RBFOX2, LTB4R2, SRSF3, OGT, HMOX1, KRAS, BRCA2, MAVS, PRP4K, CEACAM8, AFP, PRKCA, SMAD7, E2F1, CRIPTO, PRKCI, ACTB, RANBP9, LAMC2, PIK3R3, EEF2K, PTK2, OLFM3, ACP1, TGFB1, TSG101, PLG, CCN6, CDKN2A, SEMA7A, QSOX1, ITGA6, HGF, PDK4, ADCY10, AKT2, PPP2CA, SPTA1, TLR3, GLI2, MAPK3, GSTP1, TNC, MAD2L1, IKZF3, CTNNA1, CLU, CTBP1, CSNK2A1, RELA, PPARG, EZR, BRCA1, FGF2, MAOA, ABHD4, THY1, CDK11B, CASP10, S100A11, RAC3, PPP1R13B, MYC, CD151, TIAM1, ITGA3, KIF18A, PAK2, HTRA3, PRDM1, IQGAP1, PAK4, BNIP3L, HTRA1, MMP3, CXCL14, CBL, CLDN18, SRC, HRAS, VEGFA, SPIB, IGF1, ANGPTL4, CTNND1, ATF2, IRX1, CD44, SRPX2, PDGFB, ZNF32, LGALS1, TLE1, SOD2, NTRK2, MTDH, CDCP1, EEF1A1, LMO3, NGF, TJP1, DOK2, EIF2AK3, RB1, INSR, TP63, TNFRSF12A, CDH3, DAPK2, KLF12, SLC39A6, TLN1, GKN1, BST2, AKT1, SATB1, SLCO1B3, ADAMTSL1, LGALS8, SESN1, ROCK1, ELANE, GRHL2, SIRT6, MMP13, SKP2, MGAT5, UBE2C, IKBKG, GLO1, TAGLN, MTOR, PLAU, PPP2R1A, ARHGDIA, RAD9A, CPT1A, ILK, SNCG, TNFSF10, CEACAM5, FASLG, CEACAM1, PTGS2, ZBTB7A, HIF1A, NTRK1, GLUD1, NOX4, ID2, VPS37A, TNFRSF1A, CFLAR, MET, YWHAZ, CENPF, MAP3K1, BAX, F3, PTPN11, PIK3R2, MEGF11, ANGPTL2, PIP5K1C, CALR, PIK3CA, S100A7, SLC2A1, PARP1, ZEB2, HK2, BMP6, MERTK, CXCR4, ITGA4, SERPINB1, STK38, ITGAV, APOBEC3G, BCL2L11, PITPNC1, MAP3K7, MTA1, SESN2, BID, SBSN, DOCK1, LGALS3, HMCN1, CASP3, PBK, BCL2L15, ITGA2, ATF4, BCL2L1, ARHGEF7, TPP2, NTRK3, MAP2K2, PTEN, MSLN, PRKD1, AKT3, PAK3, KDR, CEACAM3, LPAR1, NOTCH3, PHLDA2, ERBB2, CTTN, TPM1, LATS1, DAPK1, TLE5, TP53, FBLIM1, PIN1, CSPG4, TIMP1, DYNLL2, KRT14, EDAR, PTK2B, ARHGDIB, CTNNB1, CCN2, BCAR1, FER, BAG1, CD24, FADD, ITGB5, BUB3, TCF7L2, IL1RAP, RACK1, PLAT, ACTG1, TP73, SMARCE1, CEACAM4, BIRC3, CD36, MAPK8, ELAVL1, CDH1, SMAD4, NTF3, IFI27, SHC1, BIN1, XIAP, MMP2, SIK2, SIRPA, PDPK1, NKX2-1, CRABP2, RPS6KA3, LTF, PTRH2, CDKN3, ABHD2, PLK1, KDM3A, PDCD4, CHEK2, STK11, LATS2, CDK1, BUB1, BAG4, ABL1, PRKCQ, ITPRIP, ITGA8, MMP9, TWIST1, EPHB6, ANXA2, EDIL3, MNX1, RHOQ, CDK2, NQO1, CASP6, CPEB2, TNFRSF10B, HOXA10, RHOC, NFE2L2, PLAUR, SERPINE1, CDKN1A, ITGB4, CXCL12, DAP3, SNAI2, C5AR1, XAF1, CASP9, F10, PTHLH, AFAP1L1, CCND1, UCHL1, MAP2K1, SPINK1, KL, ELK1, YAP1, LDHA, SCRIB, FAS, CD63, SP1, XRCC5, PIK3CB, CCR7, EGFR, ZG16B, CYCS, SIRT3, PXN, RAF1, MCL1, EZH2, CRYAB, HMGA1, CEBPB, VTN, IL17A, PIK3CG, NDRG1, ITGB3, CSK, BCL2, PDGFRB, PYCARD, ENDOG, MYO5A, IGF1R, COL4A2, SIRT1, S100A4, MYBBP1A, HAVCR2, ANKRD13C, HRC, LCK, PIK3C2B, RHOA, COL13A1, THBS1, GNE, MAPK11, BIRC5, BAK1, MUC4, JUP, CCDC80, ZNF304, GSK3B, RIPK1, BMF, LRP1, HTRA2, CXCL8, OCLN, PAK1, FOXA1, SDCBP, BAD, CDX2, MMP11, PIK3R1, EDA2R, MAPK1, NAT1, BCL2L2, CDH2, BRAF, USP11, FOXC2, PTPN1, RPS6KB1, SLC2A2, NOTCH1, DNMT1, TUBB3, ONECUT1, AR, RAC1, SPP1, ETV4, RBL2, BSG, EGF, CLDN1, PRDX4, ITGA5, EFHD2, CDK11A, CCDC178, INHBB, NRAS, CDKN1B, IL6, PDCD6IP, PTK6, SLPI, FYN, PPP2R2A, SFN, HSPA1A, FN1, PRDX1, SIK1, CEACAM6, MUC1, ZEB1, TRIM31, PCNA, RHOB, MYH9

Column: mmc1.docx-2-ARGs
Genes (8): CCDC178, BCL2L11, IL6, CDKN2A, TUBB3, S100A11, COL13A1, F10
